Gene lists read by software from the paper's tables and supplementary files (Rummagene). Names were converted to human gene symbols, whatever the organism studied; row order is not kept.

Genes (5): HYDIN, LCT, SLC22A4, SLC45A2, TFR2
Column: nihpp-2024.05.10.593575v1.nxml-Table_1-Gene_s; media-1.pdf-105-Gene_s; media-1.pdf-107-Gene_s

Paper: PMC11118272
